Paper: PMC6492283
Gene lists read by software from the paper's tables and supplementary files (Rummagene). Names were converted to human gene symbols, whatever the organism studied; row order is not kept.

Column: CMI-21-na-s001.docx-6-Gene
Caption: populations, consistent with the isolation of a population of EV highly enriched with exosomes. **Table S2**  Data S1 Supporting Information  Click here for additional data file
Genes (44): ACTA2, ARHGAP18, ATP6V1C2, BAG2, BHLHE40, CAMKK1, CBLB, CBX7, CD69, CPOX, DDIT4, DERL1, DUSP10, DUSP6, EIF4A2, EXOSC3, FAS, GTPBP3, HIGD2A, HOXB8, HSP90B1, IPPK, MAGEB3, MBOAT1, MMP14, MPP7, MPZL3, NKAIN2, PAM, PARM1, PAX9, PCDHA13, PITPNB, POMC, PRKCD, PTGR3, RAP2A, RBM47, RCAN3, SLA, SLC2A3, SLC66A2, ZDHHC3, ZFP28
